Paper: PMC11836769
Gene lists read by software from the paper's tables and supplementary files (Rummagene). Names were converted to human gene symbols, whatever the organism studied; row order is not kept.

Column: AJI-93-e70058-s001.docx-0-Cytokine
Genes (11): IL2, IL1B, IFNA1, CCL2, VEGFA, TNF, CXCL10, CCL5, IL10, IL4, IL6
